Paper: PMC11790018
Source: Rummagene, which extracts columns of genes from supplementary tables. Genes are given as human symbols even where the study used another organism, and not in the table's order.

Column: jciinsight-10-184601-s049.xlsx-RF_Features-Features; jciinsight-10-184601-s054.xlsx-Figure_3A-feature; jciinsight-10-184601-s054.xlsx-Sup_Figure_3A-Feature
Genes (71): ACO1, AHNAK, ATF7IP, ATP5F1E, CAPN1, CASKIN1, CAT, CAV1, CDK2, CEP43, CHAMP1, CHGA, CPQ, CTSA, CTSD, CYSTM1, DHRS3, DNASE2, EMC7, EOLA2, FAM111A, FAM216A, FGF2, FOXJ3, GALNT14, GPC2, GRID1, HDAC2, HMGB1, IFIT2, IFIT3, ILRUN, KIAA1217, KLHL23, LIMS1, LRRC8B, MMP19, MVP, MYOCD, MYOF, NET1, NKAIN1, NQO2, NUP153, OGA, OPTN, PELI1, PLEKHM2, PLPP1, POU4F1, PTPN21, RALGAPA2, RBM19, RPS4X, SCPEP1, SLC15A3, SLC38A7, SLC39A10, STAT5B, STX1A, SYNC, TET3, TFPI2, TGFBI, TMEM54, TRIM22, UBXN2A, VAC14, ZNF234, ZNF652, ZNFX1

Column: jciinsight-10-184601-s054.xlsx-Figure_1A-Gene_name; jciinsight-10-184601-s054.xlsx-Figure_6D-Gene; jciinsight-10-184601-s054.xlsx-Sup_Figure_6A-Gene
Genes (352): ABL1, ABL2, ACKR3, ADA, ADORA1, AHR, AKT1, AKT2, AKT3, ALDH1A1, ALDH1A2, ALK, APC, AQR, AR, ARCN1, ARID1A, ATIC, ATM, ATR, ATRX, AURKA, AURKB, AXL, B2M, BAP1, BARD1, BCL2, BCL2L1, BCOR, BCORL1, BCR, BLK, BMPR1A, BMX, BRAF, BRCA1, BRCA2, BRD4, BRIX1, BTK, CAMK1D, CAMK2G, CARD11, CASR, CBL, CCR4, CCT3, CCT4, CCT6A, CCT7, CCT8, CD274, CDC40, CDC5L, CDH5, CDK2, CDK4, CDK6, CDK7, CDK8, CDKN2A, CHD1, CHD4, CHEK1, CHEK2, CHMP2A, CLTC, CMPK1, COP1, COPA, COPB1, COPS2, COPS4, COPS6, COPS8, COPZ1, CRBN, CREBBP, CRKL, CSE1L, CSF1, CSF1R, CTDNEP1, CTLA4, CTNNB1, CXCR4, CYP11A1, CYP11B1, CYP17A1, CYP19A1, CYP2A6, CYP2B6, CYP2C18, CYP2C19, CYP2C8, CYP2C9, CYP2D6, CYP3A4, CYP3A5, CYP3A7, DCK, DDB1, DDR1, DDR2, DDX18, DDX46, DDX49, DDX51, DHFR, DNM2, DNMT1, DNMT3A, DNMT3B, DOT1L, DYNC1H1, EED, EEF2, EFTUD2, EGFR, EIF2B4, EIF3A, EIF3B, EIF3D, EIF3F, EIF3G, EIF3I, EIF4A3, EP300, EPHA2, EPHA3, EPHA5, EPHB1, ERBB2, ERBB3, ERBB4, ERG, ERH, ESR1, ETF1, EWSR1, EXOSC10, EZH2, FAT1, FBXW7, FDX1, FGF1, FGFR1, FGFR2, FGFR3, FGFR4, FGR, FLT1, FLT3, FLT4, FRK, FTSJ3, FYN, GAR1, GART, GNAS, GNL3, GPRC5A, GRIN2A, GSK3B, GTF3C4, HCK, HDAC1, HDAC2, HDAC3, HDAC4, HDAC5, HDAC6, HDAC8, HDAC9, HEATR1, HNRNPC, HNRNPK, HNRNPM, HNRNPU, HRAS, HSPA9, HSPE1, IDH1, IDH2, IGF1R, IKBKE, IL10, INSR, INTS9, ITK, JAK1, JAK2, JAK3, JUN, KARS1, KAT6A, KDM5A, KDM5C, KDM6A, KDR, KEAP1, KIT, KLF4, KMT2A, KMT2C, KMT2D, KPNB1, KRAS, LCK, LIMK1, LSM6, LYN, MAP2, MAP2K1, MAP2K2, MAP2K4, MAP3K1, MAP3K13, MAP3K2, MAP4, MAP4K5, MAPK1, MAPK11, MAPT, MCL1, MDM2, MDM4, MET, MGMT, MPL, MRPS31, MTOR, MYC, MYD88, NACA, NAPA, NAPG, NEDD8, NEK11, NF1, NFE2L2, NFKBIA, NOTCH1, NR0B1, NR1I2, NR2C2, NRAS, NSD1, NTRK1, NTRK2, NTRK3, PAK1, PAK3, PAK5, PARP1, PBRM1, PDGFRA, PDGFRB, PDK1, PDPK1, PIK3C3, PIK3CA, PIK3CB, PIK3CD, PIK3CG, PIK3R1, PIK3R2, PIK3R3, PIM1, PLK2, PLK4, PNP, POLA1, POLD1, POLE, POLE2, POLE3, POLE4, PPARD, PRKAR1A, PRKDC, PTEN, PTGS1, PTGS2, PTPN11, PTPRS, RAC1, RAD51, RAF1, RARA, RARB, RARG, RARRES1, RB1, RET, RHOA, RNF43, RORB, RORC, ROS1, RPS6KA4, RRM1, RRM2, RRM2B, RXRB, RXRG, SDHA, SDHB, SDHC, SDHD, SETD2, SF3B1, SH2B3, SIK1, SMAD2, SMAD3, SMARCA4, SMO, SRC, SRMS, STAT3, STAT5B, STK10, STK24, STK4, SYK, TEK, TERT, TET1, TET2, TGFBR1, TGFBR2, TLR4, TNF, TNFSF11, TNK2, TOP1, TOP2A, TP53, TRAF7, TSSK1B, TUBB, TUBB1, TUBB3, TXK, TYMS, U2AF1, VHL, XIAP, XPO1, YES1

Column: jciinsight-10-184601-s054.xlsx-Sup_Figure_1A-Genes_2
Genes (9): ATIC, DHFR, EED, HDAC2, MCL1, PARP1, PDPK1, PIK3CA, TYMS

Column: jciinsight-10-184601-s054.xlsx-Sup_Figure_2C-Fatty_acid_oxidation_genes; jciinsight-10-184601-s054.xlsx-Sup_Figure_2D-Fatty_acid_oxidation_metabolism_FAO_genes
Genes (8): AKT1, AKT2, ALDH1A1, IDH1, PPARD, SDHA, SDHC, SDHD

Column: jciinsight-10-184601-s054.xlsx-Sup_Figure_6B-Gene
Genes (65): AQR, AURKA, AURKB, BRIX1, CCT3, CCT4, CCT6A, CCT7, CDC5L, CDK2, CHD4, CHEK1, CHMP2A, COPA, COPB1, COPS6, COPZ1, CSE1L, DDB1, DDX18, DDX46, DDX49, DYNC1H1, EEF2, EFTUD2, EIF2B4, EIF3A, EIF3B, EIF3D, EIF3G, EIF3I, EIF4A3, ETF1, FTSJ3, GNL3, HDAC3, HEATR1, HNRNPC, HNRNPK, HNRNPU, HSPA9, HSPE1, INTS9, KARS1, KPNB1, LSM6, MTOR, NAPA, NEDD8, PDPK1, PLK4, POLA1, POLD1, POLE, POLE2, PTPN11, RAD51, RRM1, RRM2, SF3B1, TOP2A, TUBB, U2AF1, VHL, XPO1
